Gene lists read by software from the paper's tables and supplementary files (Rummagene). Names were converted to human gene symbols, whatever the organism studied; row order is not kept.

Genes (41): STAT3 CRYZ ANGPTL4 AVP TGFA TGM2 NR5A2 GRIN2D SMARCA2 NOTCH2NLA JUN YBX1 SMARCA1 CDKN1A ESR1 AR PRUNE1 BCL9 SMARCA4 VEGFA CAPN2 MKNK2 CRH NCOA3 CHAT GATA2 SPI1 FOXA1 CTCF POU1F1 NOTCH2 TNC RARA NBPF15 PNRC1 EGFR ADORA1 PBX1 SERPINE1 EGR1 PPARG
Column: ol-29-02-14839.nxml-Table_III-Unnamed_1

Paper: PMC11650965
